Source: Rummagene, which extracts columns of genes from supplementary tables. Genes are given as human symbols even where the study used another organism, and not in the table's order.

Genes (25): GART, ADK, EEF1A1, EZH2, ATIC, AHCYL1, MSRA, PLAGL1, HDAC9, WNT11, ESR1, AHCY, MTHFR, GLRX, BHMT, DNMT3A, BHMT2, CTH, DHFR, FTCD, CBS, SHMT1, HSBP1, MTR, PRDM2
Column: 12864_2022_Article_9066.nxml--Gene
Caption: The Table **1**  Differentially expressed genes in the liver of ducklingsATICHDAC9EZH2SHMT1HSBP1GARTAHCYL1CBSMSRADNMT3ACTHFTCDGLRXADKMTRAHCYPLAGL1ESR1MTHFRPRDM2WNT11EEF1A1BHMTBHMT2DHFRMAT2RBBP4 δHNF4A δ

Paper: PMC9746021
